Paper: PMC9181836
Gene lists read by software from the paper's tables and supplementary files (Rummagene). Names were converted to human gene symbols, whatever the organism studied; row order is not kept.

Column: main.pdf-8-C42; main.nxml--C42
Caption: and PF-NIS are determined based on score values for each sub-criterion. Table 20 and **Table 21**  Negative ideal solutions for PF-TOPSIS applicationC25C26C31C32C33C34C35C41C42C43
Genes (5): CDK5RAP1, FUT1, MLC1, SLC7A4, THPO

Column: main.pdf-12-Unnamed_1; main.pdf-13-Unnamed_1; main.pdf-15-Unnamed_1; main.pdf-16-Unnamed_1; main.nxml--Unnamed_4
Caption: and PF-NIS are determined based on score values for each sub-criterion. Table 20 and **Table 21**  Negative ideal solutions for PF-TOPSIS applicationC25C26C31C32C33C34C35C41C42C43
Genes (7): CD82, CDK5RAP1, CKLF, MIEN1, POLR3F, POLR3G, POLR3H

Column: main.nxml--Sub-Criteria
Caption: and PF-NIS are determined based on score values for each sub-criterion. Table 20 and **Table 21**  Negative ideal solutions for PF-TOPSIS applicationC25C26C31C32C33C34C35C41C42C43
Genes (11): CD82, CDK5RAP1, CKLF, MIEN1, NUCLEOLIN, PLAC8, POLR3F, POLR3G, POLR3H, SUPT20H, TBL1XR1
